Paper: PMC7874523
Gene lists read by software from the paper's tables and supplementary files (Rummagene). Names were converted to human gene symbols, whatever the organism studied; row order is not kept.

Column: v1.xml-Table_1-Gene
Genes (12): COL9A1, COL2A1, GAPDH, HPRT1, IBSP, BMP2, MMP7, RUNX2, MMP13, FGFR3, SOX9, ACAN
